Source: Rummagene, which extracts columns of genes from supplementary tables. Genes are given as human symbols even where the study used another organism, and not in the table's order.

Genes (7): CD14, CD209, CD274, CD40, CD80, CD83, CD86
Column: 13346_2022_Article_1206.nxml--Marker
Caption: of the DCs was assessed by flow cytometry (FACS) using two antibody panels (Table **3**)  Antibody panels used for the assessment of DC maturation by flow cytometryPanel 1CD80CD14PD-L1HLA-DRLive/deadPanel 2CD83CD40DC-SIGNCD86

Paper: PMC9360168
